Paper: PMC5297870
Source: Rummagene, which extracts columns of genes from supplementary tables. Genes are given as human symbols even where the study used another organism, and not in the table's order.

Column: AJT-17-401.nxml--Gene
Caption: A set of **1**  Genes implicated in genetic renal diseases and screened by targeted genomic enrichment and massively parallel sequencingSLC4A1JBTS3FSGS4JBTS8BBS3ATP6N1BJBTS9JBTS5, MKS4, NPHP6CLC5HOMG3HOMG5HOMG6HOMG4NPHP7DHDPSLFSGS5JBTS1NPHP2NPHP5ROMK1BBS6NPHP9JBTS4JBTS10ADPKD‐1ADPKD‐2NPHS3JBTS7, NPHP8, MKS5NKCC2NCCTNPT2aNPT2CJBTS13JBTS2, MKS2JBTS14JBTS6, MKS3, NPHP11FSGS2JBTS11BBS8
Genes (114): LMX1B WNK1 NPHS2 INPP5E CLDN19 TTC21B CC2D2A RET SLC4A4 SIX5 MKS1 BSND NPHS1 COL4A5 TMEM216 CLCNKB MKKS FREM2 COL4A3 AGTR2 NEK8 TTC8 SALL1 GRHPR GLI3 SMARCAL1 CLCNKA HNF1B BBS2 TRPC6 GLIS2 GPC3 WNK4 APRT REN PKD2 GLA WT1 COL4A1 NR3C2 CEP290 BBS5 APOL1 ACTN4 CREBBP AGXT TMEM237 SIX2 INF2 IQCB1 SCNN1B NPHP1 PKHD1 CLDN16 COQ2 EGF AVPR2 ARL6 BBS1 SLC7A9 LAMB2 NLRP3 AHI1 HOGA1 PAX2 EYA1 MYH9 SLC12A3 FRAS1 BBS4 CTNS SCNN1G PHEX UMOD ATP6V0A4 PLCE1 INVS CUL3 BMP4 SLC12A1 AQP2 SALL4 TCTN1 ANOS1 NPHP3 UPK3A COL4A4 CNNM2 KLHL3 BBS7 GATA3 SLC26A4 OFD1 TMEM67 SIX1 SLC4A1 KCNJ1 PKD1 NPHP4 SLC34A3 ARL13B FGF23 SLC3A1 SCNN1A IFT80 OCRL WNT4 SLC34A1 CD2AP CLCN5 DHCR7 FN1 RPGRIP1L ALMS1

Column: AJT-17-401.nxml--Locus_alternative_name
Genes (32): MKKS CC2D2A OFD1 TTC21B CNNM2 INVS INPP5E AHI1 TMEM237 CLDN16 SLC12A1 CLCN5 TTC8 ARL6 TCTN1 SLC12A3 INF2 GLIS2 EGF SLC4A1 PLCE1 CLDN19 APOL1 NPHP1 SLC34A3 IQCB1 ATP6V0A4 KCNJ1 TRPC6 NEK8 ARL13B HOGA1

Column: AJT-17-401-s001.docx-1-Gene
Caption: Figure S1: KidneySeq test workflow. The diagram in this figure shows the test workflow. Samples received in the laboratory were entered into a database. Quality of samples was assessed after several steps (DNA extraction, library preparation, and hybridization and capture). Successful samples were then pooled in batches of five samples and sequenced in the MiSeq. Sequencing data were analyzed through an in‐house–developed pipeline (Figure S2), and an internal report was generated. Variants in this report were evaluated for interpretation at the multidisciplinary board meeting, those variants interpreted as etiologic were Sanger sequenced and a final results letter was generated. Figure S2: Analysis pipeline for processing massively parallel sequencing data. The pipeline shows processing of raw sequencing reads to variant detection and report generation, which includes FastQC to monitor quality, Burrows–Wheeler alignment to map reads to thereference genome, Picard to remove read duplicates, the Genome Analysis Toolkit for variant detection across the KidneySeq target regions, Freebayes to call variants in the PKD1 gene, and an in‐house–developed tool to annotate and filter variants and generate a final complete report. Table S1: Total sequence reads and percentage of the target region covered. Table S2: Target regions covered with <10×. Table S3: Broad disease phenotypes, genes tested, and modes of inheritance  Click here for additional data file
Genes (21): OFD1 TMEM216 ANOS1 GLIS2 PKD1 UPK3A INF2 CREBBP ACTN4 OCRL WT1 INPP5E COL4A3 PKD2 LAMC1 COL4A1 SIX5 AGXT RET SLC34A3 COL4A4
